Gene lists read by software from the paper's tables and supplementary files (Rummagene). Names were converted to human gene symbols, whatever the organism studied; row order is not kept.

Genes (9): CD274, EGF, HPRT1, HYAL1, MMP3, PGR, RLN2, RPL8, RPS19
Column: ijms-25-01170.nxml-Table_A1-Gene_Name

Genes (10): CD274, EGF, HPRT1, HYAL1, MMP3, PGR, RLN2, RPL8, RPS19, VEGFA
Column: ijms-25-01170.nxml-Table_2-Gene

Genes (6): CD274, EGF, HYAL1, MMP3, PGR, RLN2
Column: ijms-25-01170.nxml-Table_3-Unnamed_0; ijms-25-01170.nxml-Table_4-Unnamed_0; ijms-25-01170.nxml-Table_5-Unnamed_0

Paper: PMC10816983
